Gene lists read by software from the paper's tables and supplementary files (Rummagene). Names were converted to human gene symbols, whatever the organism studied; row order is not kept.

Genes (449): CCNI, RPL6, RPL35, JUN, RPS23, KPNA2, PKM, ALDH1A1, ELAVL2, CAMK2N1, SPARC, UBB, GPM6A, RPL41, EEF1B2, DNAJB1, RPL10, RPS11, ACTB, CCDC3, RGS5, PTPRZ1, SLIT2, ATP5PO, CKAP2, PDGFRB, RPL22, WSB1, RACK1, HNRNPK, HMGN1, FOS, MCAM, RPS19, SOD1, YBX1, ELAVL4, NFKBIA, TMSB15A, TIMP2, HNRNPU, RPLP2, UBE2S, RPS9, TFRC, PEG10, MAGED2, ZFAND2A, BCAN, COX6B1, RAD21, CST3, PCDH18, YWHAZ, RSRC2, NNAT, AGRN, SRSF7, DDC, RPL11, HNRNPC, JPT1, TPI1, EDN1, HSPA8, SRP9, COXFA4, FXYD6, COX8A, RPS29, RPL28, CDH2, DPYSL2, SPARCL1, HSP90AB1, PSAP, VIM, PPIB, SAT1, RPS28, CKS1B, RPSA, RPL29, SST, PTN, ACAT2, PMP2, FABP5, PGM2L1, MYL12B, RPL7A, PTGES3, RBM25, TMSB10, COX7C, RPLP0, MARCKSL1, MATR3, RPS16, FZD3, RPL38, ADGRV1, RPL37A, SNRPE, CPE, ID4, TUBA1B, TSC22D1, CFL1, HMGCS1, H3-3B, MORF4L1, TFPI, SERPINE2, RGS1, KIDINS220, SPON1, RPL39, FABP7, PLP1, RPL13, SYT4, SET, RPLP1, STMN2, RPL23A, CCL3, MARCKS, PF4, FLT1, ITIH5, DYNLL1, CBX5, BTF3, SOX9, RPL27A, MKI67, GNAS, KIF1B, RPS13, RPL35A, RPS27L, RPS24, DUSP1, RPL30, PRDX1, IDI1, PLK2, RPS21, RPL24, COL1A2, RPL36, CALM1, SULF1, NCAM1, DEK, COL4A2, SOX2, EDNRB, RPS15A, NFIA, USP22, ASPM, ID2, CKS2, PCBP4, PTMA, SUB1, SGK1, PRKAR1A, NR2F2, SPON2, FN1, BASP1, ITM2A, SEMA5A, LMO3, RPS27, LDHB, H2AZ1, RPS8, EIF1, TUBA1C, RPS27A, RBMX, PFDN5, ADGRG1, S100B, RPL23, TMA7, TCEAL9, SON, PLXDC1, SLIT1, RGS2, H4C3, NR2F1, IFITM3, BEX1, RPS14, MYL12A, MORF4L2, CENPF, CHCHD2, TTC3, FAU, NUCKS1, RPS3, UBC, RHOA, SERPINH1, UCHL1, HMGN2, TMBIM6, NES, SELENOW, SLC2A3, NEFL, S100A11, RAN, HNRNPA2B1, ZBTB20, CALD1, BTG1, SPP1, SULF2, ATP5F1A, SLC1A3, RPL26, CLK1, BEX3, ZFHX3, DUSP6, TTYH1, BSG, ALCAM, DDX5, RUNX1T1, FDFT1, YWHAG, CLU, RHOB, NCAN, RPL32, ATP5MK, CALM2, DNER, ENC1, RGS16, GAPDH, XRCC5, HSPB1, GUCY1A2, HSPH1, KIF5B, ATP5MC3, YWHAE, DPYSL3, SYT1, SOX4, CRABP1, PSMB1, RPS12, DNAJB4, PTTG1, COL4A1, RPL9, TPT1, SLC38A2, RPL8, BTG2, RPL3, ATP5F1B, CELF4, BAG3, ATP5MC2, RTN4, LDHA, NR4A1, PFN1, PRDX2, FSTL1, MIF, SCRG1, ATP5PF, NAP1L1, SLC2A1, TUBB4B, UQCRH, LSAMP, CBX3, YWHAQ, RTN1, COX6A1, LRRN3, KIF5C, RPL15, ANK3, POMP, LGALS1, RBFOX2, SCG2, HES5, EIF4G2, ACTG1, MEST, RPL12, FGFBP3, CDK1, TIMP3, FTH1, COX4I1, CRYAB, PBX1, SIPA1L2, ARL6IP1, NOTCH3, RPL18A, S100A4, NTN1, ALDOA, PFN2, MAP2, NEFM, EIF4A1, PLPP3, RPS5, ABLIM1, GADD45B, RPL18, GNB1, NUSAP1, ANXA2, DUSP2, IGFBP7, HINT1, RPS20, UBE2C, ENO1, PPIA, CDO1, RND3, COX7A2, DDX17, INA, FOSB, NFIB, RPL5, TUBB3, IGDCC3, RPS6, HNRNPH1, NPM1, SMOC1, HSBP1, EEF1A1, EEF1G, RPS25, NTM, RPS4X, SLC7A1, EGR1, MAP1B, SEC61G, MLLT11, RPL31, EDNRA, CLDN5, ZFHX4, MYL6, CCNB1, LUC7L3, TUBB2A, HMGB1, NREP, STMN1, HSP90AA1, CANX, IL1B, HSPD1, HES6, PODXL, SRP14, RTN3, CCN2, CKB, SUMO2, PABPC1, RPL4, TCF4, DYNC1I2, CXCR4, EIF4A2, CSRP2, SERINC1, DCX, PSMB5, JUND, HNRNPDL, ATP1A2, CCDC88A, ELOB, RPL7, OST4, NR4A2, SCN3A, TUBB2B, ATP5MG, TSPAN3, NTRK2, KLF6, BGN, CRMP1, CCN1, UBL5, DNAJA1, ATRX, EFNB3, COX6C, TOP2A, HSPA5, ATP5F1E, TMSB4X, RPL19, CHGB, GPM6B, TUBA1A, CYCS, SEPTIN7, B2M, TRA2B, RPL37, HMGB2, SMC4, SOX11, ID3, PEG3, ZFP36L1, EEF2, HES1, GAP43, SRSF3, RPS2, DBI, CCL4, TSC22D3, RPL10A, SLC7A5, GSTP1
Column: DataSheet_2.csv--A2M
Caption: and Materials. (The list of genes is available as Supplementary Data Sheet 1 and **2**)  Click here for additional data file

Paper: PMC6761323
